Paper: PMC11442197
Gene lists read by software from the paper's tables and supplementary files (Rummagene). Names were converted to human gene symbols, whatever the organism studied; row order is not kept.

Column: fimmu-15-1422834.nxml-Table_1-Gene
Genes (6): HLA-A, HLA-C, HLA-DPA1, HLA-DPB1, HLA-DQA1, HLA-G

Column: fimmu-15-1422834.nxml-Table_2-Gene
Genes (5): HLA-A, HLA-C, HLA-DQA2, HLA-DQB1, HLA-G
